Source: Rummagene, which extracts columns of genes from supplementary tables. Genes are given as human symbols even where the study used another organism, and not in the table's order.

Genes (14): CYP26B1, CRABP2, RBP4, CYP26A1, ALDH1A2, RARB, RDH10, CYP1B1, ALDH1A1, PNPLA3, RBP1, LRAT, RDH11, RARA
Column: dmd.124.001679.nxml-TABLE_1-Gene

Genes (8): RBP1, RARB, RDH10, ALDH1A2, LRAT, CYP1B1, PNPLA3, CYP26B1
Column: dmd.124.001679.nxml-Table_2-Gene

Paper: PMC11023816
